Paper: PMC6261994
Source: Rummagene, which extracts columns of genes from supplementary tables. Genes are given as human symbols even where the study used another organism, and not in the table's order.

Column: 41467_2018_7345_MOESM11_ESM.xlsx-SD8_interethnic_comparison-Unnamed_22
Caption: both ethnic groups blood pressure loci that might be shared between the ethnic groups; 3**8**  Supplementary Data 8
Genes (9): MTHFR MECOM CACNB2 PLCE1 CABCOCO1 OSR1 ADAMTS8 EBF1 SLC28A1

Column: 41467_2018_7345_MOESM12_ESM.xlsx-SD9_ancestry-specific_loci-Unnamed_1
Caption: in another (e.g., Europeans) due to low allele frequency (MAF < 0.05) (Supplementary Data **9**)  Supplementary Data 9
Genes (46): HHIP MEAF6 TANC2 ZDHHC18 PXK STN1 ZNF536 PDE1A MAMSTR PINLYP ANXA9 GLIS1 MPP3 TCF7L2 CARMIL1 FUT2 CYTL1 STAB1 HORMAD2 SLC39A8 PRKN KCTD19 ZAP70 SLC16A9 PUF60 FBXW8 DDX18 CELSR2 THADA TAL1 NID2 SMIM20 ERI1 SLC2A2 PPARA GIPC2 CHLSN GCN1 N4BP2 SLC16A11 HFE MAP3K7CL SINHCAF EML4 VPS13C ADCY3

Column: 41467_2018_7345_MOESM8_ESM.xlsx-SD5_GWAS_Catalogue-Unnamed_6
Caption: (eQTLs) in at least one tissue in the Genotype-Tissue Expression (GTEx) database (Supplementary Tables 3–**5**)  Supplementary Data 5
Genes (8): PRKCA MTX1 LOXL1 FTO ARHGEF12 PGPEP1 CYP26A1 MUC1

Column: 41467_2018_7345_MOESM7_ESM.xlsx-SD4_known_BP_loci-Unnamed_4
Caption: Regional association plots are shown for the 19 newly identified loci in Supplementary Fig. **4**  Supplementary Data 4
Genes (406): SHROOM3 CRK FHOD3 ATP2B1 SLC7A1 PTPRN2 SPR CREB5 TRAPPC9 GNB1 SRFBP1 FBN1 TNXB OR5B12 HIVEP3 SSPN ERG USP36 RERE LLPH TFAP2D CHD6 LRRC10B WNT9A ADCY3 ACCSL HMGA2 EML6 MAPKBP1 TMEM255B GPBP1 TMEM161B HOXB7 FAM162A SUGCT CDH17 CEP68 EVA1C FBN2 GDF7 CYP11B2 TNRC6B TCF7L1 PPP2R5E CPEB4 PIK3CG ZNF638 CDC16 UMOD GVQW3 LRIG1 PLCB1 HDAC4 ZBTB38 CD34 SIPA1 FRMD3 PKHD1 DOT1L ITGA11 MECOM BMAL1 ESR1 SLC8A1 MAPK4 PDE5A PINX1 CNNM2 BICC1 OPA1 NHERF2 FBXL19 TMEM144 OSR1 GPR20 CDKN1B XKR6 PALLD MYRFL VCL MRC2 TLN2 APOA1 GNAO1 CCNE1 TGFB1 RYK ARID1B PRPH2 GUCY1A1 ADAMTS8 TASOR MTA3 THSD4 MCF2L RAPSN NOS3 HLA-DQB1 PRKD3 JPH2 KANSL1 MRAS ARHGAP26 XRCC6 KDM1A PABPC4 FAM13A CRADD PIGL RRAS FAM186B PDE3A PPP6C SNX31 LPL HRCT1 CFDP1 PHACTR1 NFATC4 ATP1B3 ELAVL3 HFE CSK FN1 CREB1 FURIN PKN2 NME7 HNF4G CELA2A RFX6 CNTN6 CCDC6 NOTCH3 HDAC9 CEP83 ZNF652 ABO CYP2C19 MED13L GJA1 HSCB NCAM1 FERMT2 BMP6 ITGB5 TRIM49B FBLN5 AKT2 NEMP2 MTF1 GTF2B COL21A1 SLC28A1 NFKBIA SLC4A7 CDC25A GOSR2 PCOLCE2 MOV10 SLC2A4 SLMAP GPR137B CDK6 PSMD5 S1PR2 IP6K2 TPM1 SBNO1 NPNT SCAI PSMA1 PAPPA2 PRDM16 CRACR2B SEPTIN9 IP6K1 PRDM11 ATXN2 CDH13 TRPM7 WNT3A COL6A3 CSNK1G3 FRK SHB SOX6 ARVCF ADRB1 NGF DBH WBP1L ULK4 FOSL2 ARHGAP12 EBF2 TCF7L2 ZNF827 LMO1 ARHGAP42 HIPK2 SNX19 BAG3 CACNA2D2 NOX4 NPR1 ZBTB17 DNMT3B DIP2B AMH CACNB2 HGFAC STN1 FGD5 NFAT5 SVEP1 H1-6 CACNA1D PPL PLPP3 SLC39A8 MORF4L1 GABRB1 LCTL GCK COX14 GPATCH2 EML1 SWAP70 ARL3 SF3A3 PSD4 AGT BCL7B ADAMTS7 EBF1 KDM5A AIG1 SETBP1 METTL15 VAC14 THBS2 RBM47 INSR HOXC4 CUX2 MLIP NRG1 PLXDC2 SLC25A37 PROCR SH2B3 NUCB2 INO80 TNRC6A TMEM182 LDAH INPP5B HOXD3 WWP2 CABCOCO1 CMIP PTCD3 ZKSCAN1 OCIAD2 ACE APOE PRKCE CD46 PECAM1 REEP3 SMAD3 ADO EHBP1L1 NRCAM GATA2 PTPMT1 CDC42BPA TBX2 EFEMP1 TRIM36 CCDC141 ARHGAP24 DCBLD1 NPAS2 ZNRF3 NRG4 PBX4 ABHD17C TNS1 FOXP1 ZFAT EIF2AK4 RPTOR NT5C2 ELFN1 LEF1 CEP164 RSPO3 KCNJ11 ZC3HC1 MICAL3 YES1 KIAA0753 RNF207 HDAC7 ARL15 DPF3 SULT1C3 SLC20A2 PYY SH3TC2 PLEKHG1 CLN8 ADAMTS9 RCOR2 TTLL6 MKLN1 COL4A1 RGL3 ARL14 CTNNA3 SLC24A3 CDC123 CERS5 CYP17A1 KCNK3 SLC22A7 PTCD2 GLT8D1 PUF60 VMP1 NBEA RRP1B TCEA2 MAP4 DPEP1 DNAH3 BAG6 HOXA3 FNDC1 IGFBP3 ZNF101 CREB3L2 RABGAP1 ZFP91 ENPEP HEMK2 CHIC2 FER WNT2B CYP20A1 MYH6 PLCD3 CDH20 MSRA BDNF PHF19 MRPL4 PDE1A PLEKHA7 JCAD SENP2 PRKAG2 NRIP1 WNT7A HDGFL3 C5 PAX2 CASZ1 MYEOV FAF1 GNAS PRKAG1 ACOX1 SLC14A2 PREX1 TNN CAPZA1 PNPT1 ZNF318 POC5 DNM3 PLCE1 MTAP HSPB7 MDM4 SEMA3C MYH11 SMG6 SDCCAG8 LHFPL2 PAX6 FES MYO9B LSP1 NEBL PDE10A SLC35F1 CRIP3 PAQR5 NAV1 SARNP PHIP TCHP ZNF385B

Column: 41467_2018_7345_MOESM10_ESM.xlsx-SD7_ancestry-specific_SNP-Supplementary_Data_7-_Interethnic_comparability_of_genetic_impact_on_blood_pressure_at_48_loci_containing_ancestry-specific_SNPs
Caption: sentinel blood pressure SNPs at half of them (i.e., four loci near the CACNB2, C10orf10**7**)  Supplementary Data 7
Genes (37): KDM1A PRDM16 NME7 SBNO1 PUF60 CEP83 BAG3 DBH FNDC1 NFATC4 ADCY3 FRK CABCOCO1 GPR20 CACNA1D RYK SH2B3 GOSR2 KANSL1 TMEM161B PRDM11 SLC39A8 PAX2 HRCT1 ARHGAP12 PRKCE FGR ZBTB38 SCAI HSD17B1 CCDC141 WIPF1 CACNB2 LPL HDAC7 NRCAM ADM

Column: 41467_2018_7345_MOESM9_ESM.xlsx-SD6_interethnic_hetero-Unnamed_21
Caption: comparison. We used transethnic association summary statistics available for both East Asian (N = 158,**6**)  Supplementary Data 6
Genes (8): ADM SH2B3 CABCOCO1 FGD5 RAPSN DPEP1 ALDH2 CACNB2
